Source: Rummagene, which extracts columns of genes from supplementary tables. Genes are given as human symbols even where the study used another organism, and not in the table's order.

Genes (909): A2M, ABCA1, ABCA4, ABCC4, ABI3BP, ABTB2, ACTB, ACTG1, ACVR1, ADAM12, ADAM28, ADAMTS17, ADAMTS6, ADAMTSL1, ADAMTSL3, ADARB2, ADCY1, ADCY2, ADGRL2, ADGRV1, AFDN, AFF3, AGBL4, AHSP, AKAP12, ALAS2, ANGPT1, ANGPT2, ANK1, ANKFN1, ANKS1B, ANO4, ANOS1, APBB1IP, APBB2, APOE, APOLD1, APOO, AQP4, ARHGAP20, ARHGAP24, ARHGAP26, ARHGAP28, ARHGAP29, ARHGEF4, ARID1B, ARMC3, ARPP21, ARX, ASIC2, ASPM, ASTN2, ATAD2, ATP1A2, ATP8B4, ATRNL1, BCAN, BCAS1, BCL11A, BCL11B, BICD1, BLVRB, BMP2K, BMPR1B, BNC2, BNIP3L, BOC, BRCA1, BRINP1, BRINP2, BRINP3, BRIP1, BSG, C21orf58, C3, C8orf34, CA10, CA12, CACHD1, CACNA1A, CACNA1C, CACNA2D1, CACNA2D3, CACNB2, CACNG4, CADM1, CADPS, CALB2, CALM1, CALN1, CAMK2D, CAT, CCBE1, CCDC200, CCDC85A, CCDC88A, CCDC88C, CCNI, CCSER1, CD24, CD36, CD38, CD44, CDC14B, CDC25C, CDH10, CDH11, CDH12, CDH13, CDH18, CDH2, CDH20, CDH4, CDH8, CDH9, CDK14, CDK6, CDON, CELF2, CELF4, CELSR1, CEMIP, CEMIP2, CENPE, CENPF, CENPK, CENPP, CEP83, CFAP47, CFAP54, CFH, CHD7, CHRM2, CHRM3, CHST11, CHSY3, CIT, CLIC6, CLMP, CLSTN2, CLU, CNN3, CNR1, CNTLN, CNTN1, CNTN4, CNTN5, CNTNAP2, CNTNAP4, CNTNAP5, COBL, COBLL1, COL11A1, COL18A1, COL1A1, COL1A2, COL20A1, COL21A1, COL25A1, COL3A1, COL4A1, COL4A2, COL4A5, COL6A3, COLEC12, CORO1C, CPEB4, CPNE4, CRACD, CREB5, CRHR2, CRYAB, CRYM, CSF1R, CSF2RA, CSMD1, CSMD2, CSMD3, CST3, CTSB, CUX1, CUX2, DAAM2, DAB1, DACH1, DACH2, DAPK2, DCC, DCDC1, DCLK2, DENND4A, DGKB, DGKH, DHFR, DIAPH3, DISP3, DLC1, DLG2, DLGAP2, DLL1, DLX1, DNAH10, DNAH11, DNAH7, DNAH9, DOCK1, DOCK10, DOCK2, DOCK4, DOCK8, DOCK9, DOK5, DOK6, DPF3, DPP10, DPP6, DPY19L1, DPYD, DSCAM, DSCAML1, DTNA, DYNC1I1, EBF1, EDIL3, EEF1A1, EEF1A2, EEF2, EEPD1, EFNA5, EGFR, EIF4A2, ELAPOR1, ELFN1, ELMO1, ELOVL5, EMID1, EML6, ENC1, ENOX1, ENTREP1, ENTREP2, EOMES, EPAS1, EPB41, EPB41L2, EPB41L4A, EPB42, EPHA3, EPHA5, EPHA6, EPHB1, EPN2, ERBB4, ERC2, ESRRG, ETV1, EYA1, EZH2, FABP7, FAM135B, FANCA, FANCI, FAT1, FAT3, FBN2, FBXL7, FDFT1, FECH, FGD3, FGF12, FGF14, FGFR2, FHIP1A, FHOD3, FKBP5, FLI1, FLT1, FMN1, FMNL2, FN1, FOXN4, FOXO1, FOXP1, FOXP2, FRAS1, FRMD4A, FRMD4B, FRMD5, FRMPD4, FRY, FSTL5, FTH1, FYB1, FYB2, GABRB2, GABRG3, GAD1, GAD2, GALNT13, GALNT17, GALNTL6, GAS7, GCLC, GFAP, GHR, GINS3, GJA1, GLCCI1, GLI2, GLI3, GLIS3, GLRA2, GNAL, GNAS, GNB4, GNG7, GPC5, GPC6, GPR156, GPR39, GRAMD1B, GRAMD2B, GRIA1, GRIA4, GRID2, GRIK1, GRIK2, GRIK3, GRIK4, GRIN2B, GRIN3A, GRIP1, GRIP2, GRM3, GRM5, GRM7, GSE1, GTSE1, GYPA, HBA1, HBA2, HBB, HBM, HCRTR2, HECW1, HELLS, HIF1A, HIP1, HMGB2, HMGCS1, HS3ST4, HS3ST5, HS6ST3, HSPB8, HTR2C, HUNK, ID4, IGFBP5, IGFBP7, IGSF21, IL1RAPL1, IL1RAPL2, ILDR2, INPP4B, INPP5D, IPCEF1, IQCJ-SCHIP1, IQGAP2, ITGA6, ITGA8, ITIH5, ITPKB, ITPR1, ITPR2, KALRN, KANK1, KAT2B, KAZN, KCNAB1, KCNC2, KCND2, KCNH8, KCNIP1, KCNIP4, KCNJ3, KCNJ6, KCNK2, KCNMA1, KCNN3, KCNQ3, KCNQ5, KCTD16, KHDRBS2, KHDRBS3, KIAA0319, KIAA1217, KIAA1958, KIF11, KIF13A, KIF14, KIF15, KIF18B, KIF26B, KIF4A, KIRREL3, KITLG, KLHDC8A, KLHL1, KLHL29, KLHL32, KLHL5, KNL1, LAMA1, LAMA2, LAMA4, LAMB1, LARGE1, LDB2, LDLRAD3, LGMN, LHFPL2, LHFPL3, LHFPL6, LHX6, LIMCH1, LINGO1, LINGO2, LIPG, LMO3, LMX1A, LPIN2, LRIG1, LRMDA, LRP1B, LRP8, LRRC1, LRRC3B, LRRC4C, LRRC7, LRRN1, LRRTM3, LSAMP, LTBP1, LUZP2, LYPD6, MACROD2, MAF, MAGI1, MAGI2, MAML2, MAML3, MAN1A1, MAP1B, MAP3K1, MARCHF1, MARCHF3, MARCHF8, MARCKS, MARCKSL1, MAST4, MB21D2, MCC, MCTP1, MCUB, MDGA2, MED12L, MEF2C, MEGF10, MEGF11, MEIS2, MELK, MERTK, MICAL2, MIS18BP1, MKI67, MLIP, MLLT3, MMD2, MMP16, MMS22L, MN1, MOB3B, MOXD1, MPPED1, MSRA, MT-ATP6, MT-CO1, MT-CO2, MT-CO3, MT-CYB, MT-ND1, MT-ND2, MT-ND3, MT-ND4, MT-ND5, MTSS1, MTUS2, MYO3A, MYRIP, NAV3, NCALD, NCAM2, NCAPG, NCKAP5, NCOA4, NDST3, NECAB1, NECTIN3, NEGR1, NELL1, NELL2, NETO1, NETO2, NEUROD6, NFASC, NFIA, NHSL1, NID1, NKAIN2, NKAIN3, NLGN1, NOTCH2, NOVA1, NPAS1, NPAS2, NPAS3, NPL, NR2F2, NR3C2, NR4A3, NRCAM, NRG1, NRG3, NRP1, NRXN3, NT5DC1, NTM, NTN1, NTRK2, NTRK3, NUSAP1, NWD1, NWD2, NXN, NXPH1, NXPH2, NYAP2, OCA2, OGFRL1, OLFM3, OLR1, OOEP, OPCML, OSBPL10, PACRG, PALM2AKAP2, PALMD, PAM, PAPPA2, PARD3B, PAX6, PBX1, PBX3, PCDH11X, PCDH15, PCDH9, PCSK2, PCSK5, PDE10A, PDE1A, PDE1C, PDE4B, PDE4D, PDE4DIP, PDE5A, PDE7B, PDGFD, PDK4, PDLIM5, PDZD2, PDZRN3, PDZRN4, PEA15, PEBP1, PELI2, PEX5L, PFKFB3, PGBD5, PHACTR2, PID1, PIP4K2A, PIP5K1B, PITPNC1, PLCB1, PLCB4, PLCE1, PLCG2, PLD5, PLEKHG1, PLS3, PLXDC2, PLXNA2, PLXNA4, PLXNC1, POLQ, POLR2F, POU2AF1, POU6F2, PPFIBP1, PPM1E, PPP1R16B, PPP2R2B, PPP2R2C, PRAG1, PRDM16, PREX2, PRICKLE2, PRKCA, PRKCB, PRKCH, PRKD1, PRKG1, PROX1, PRR16, PRSS12, PTCHD4, PTMA, PTN, PTPRD, PTPRJ, PTPRK, PTPRM, PTPRT, PTPRZ1, R3HDM1, RAB12, RAB3IP, RAI14, RALYL, RAPGEF2, RARB, RASGRF2, RASGRP1, RBFOX1, RBFOX3, RBM47, RBMS1, RBMS3, RBPMS, RFTN2, RFX4, RGMA, RGS20, RGS6, RGS7, RHBDF2, RIMS2, RIPOR2, RIPOR3, RIT2, RND3, RNF182, RNF19A, ROR2, RORA, RORB, RPL10, RPL11, RPL13, RPL15, RPL19, RPL29, RPL32, RPL4, RPL5, RPL6, RPLP1, RPS11, RPS15, RPS24, RPS4X, RPS6, RPS6KA2, RRM2, RTTN, RUNX1, RUNX1T1, RXRA, RYR2, RYR3, SAMD4A, SAMD5, SAMSN1, SASH1, SAT1, SATB2, SCN1A, SDK2, SEMA3C, SEMA3E, SEMA5A, SEMA6D, SERINC5, SETD7, SEZ6, SEZ6L, SFMBT2, SFRP1, SGCD, SGCZ, SH3D19, SH3RF3, SHISA6, SHISA9, SHROOM3, SHTN1, SIPA1L1, SIRT2, SLA, SLAIN1, SLC13A4, SLC16A10, SLC16A12, SLC1A2, SLC1A3, SLC22A23, SLC24A2, SLC24A3, SLC25A18, SLC25A37, SLC25A39, SLC2A1, SLC2A13, SLC35F3, SLC35F4, SLC39A11, SLC40A1, SLC44A5, SLC4A1, SLC4A4, SLC6A1, SLC7A11, SLC9A9, SLCO1C1, SLCO2B1, SLIT1, SLIT2, SLIT3, SMAP2, SMC4, SMOC1, SNCA, SNED1, SNRPN, SNTG2, SORBS2, SORCS1, SORCS3, SOX4, SOX6, SPAG17, SPARC, SPARCL1, SPATA6, SPC25, SPECC1, SPHKAP, SPIRE1, SPOCK1, SPOCK3, SPON1, SPP1, SPSB4, SPTA1, SRGN, SSTR2, ST18, ST6GAL2, ST6GALNAC5, ST8SIA1, ST8SIA5, STARD13, STEAP1B, STK3, STK32B, STK39, STMN1, STMN2, STON2, STXBP5L, SUB1, SULF1, SULF2, SV2C, SVIL, SYBU, SYN3, SYNE1, SYNE2, SYNPR, TACC1, TACC3, TAFA1, TAFA2, TBXAS1, TCF7L1, TCF7L2, TENM1, TENM2, TENM3, TENM4, TENT5C, TFRC, TGFBR3, THRB, THSD7A, THSD7B, TIAM1, TIAM2, TIMP3, TJP1, TLE4, TLK1, TMCC2, TMEFF2, TMEM117, TMEM123, TMEM131L, TMEM132B, TMEM132C, TMEM132D, TMEM163, TMEM178A, TMOD1, TMSB10, TMSB4X, TMTC1, TMTC2, TNC, TNFRSF1B, TNR, TNS3, TOP1, TOP2A, TOX, TOX2, TOX3, TPD52L1, TPX2, TRAK2, TRERF1, TRHDE, TRIM58, TRIM9, TRMT9B, TRPM3, TSHZ1, TSHZ2, TSHZ3, TTC28, TTR, TTYH1, TTYH2, TUBA1A, TUBA1B, TUBB, TUBB2A, TUBB2B, TXNRD1, UBB, UBC, UBR2, UNC13C, UNC5C, UNC5D, UST, UTRN, VAT1L, VCAN, VCL, VWC2L, VWF, WDR49, WSCD1, WWC1, WWTR1, XKR4, XPO7, XYLT1, YBX1, ZBTB16, ZBTB18, ZCCHC24, ZEB1, ZFHX3, ZFHX4, ZFP36L1, ZFPM2, ZHX3, ZMAT4, ZNF385B, ZNF385D, ZNF423, ZNF536, ZNF704, ZNF804A, ZNF804B, ZNRF3, ZSWIM5
Column: 41467_2022_34975_MOESM4_ESM.xlsx-Supplementary_Data_6-Unnamed_3
Caption: resolve cell type diversity during human prenatal gliogenesis, we generated a snRNA-seq dataset from **1**  Supplementary Data 1-11

Genes (811): ABCA5, ABI3BP, ABLIM1, ABTB2, ACTB, ACTG1, ADAM12, ADAM28, ADAMTS3, ADAMTS6, ADAMTSL1, ADAMTSL3, ADARB2, ADCY2, ADCY8, ADGRL2, ADGRL3, ADGRV1, AFDN, AGAP1, AGBL4, AJAP1, AK5, AKAP12, ALCAM, ANKFN1, ANKRD44, ANO3, AOAH, APBB1IP, APOLD1, APOO, ARAP2, ARHGAP15, ARHGAP26, ARHGAP29, ARHGAP42, ARID1B, ARPP21, ARX, ASIC2, ASPM, ASTN2, ATAD2, ATP1A2, ATP2B1, ATP2C2, ATP8B1, ATP8B4, ATRNL1, BACE2, BCL11A, BCL11B, BCL2, BICC1, BICD1, BMP2K, BMP6, BMPR1B, BNC2, BOC, BRCA1, BRINP1, BRINP2, BRINP3, BRIP1, C21orf58, C3, C8orf34, CA10, CACHD1, CACNA1A, CACNA1C, CACNA1E, CACNA2D1, CACNA2D3, CACNB2, CACNB4, CADM2, CALB2, CALM1, CALN1, CAMK2D, CAPZB, CCBE1, CCDC146, CCDC200, CCDC85A, CD24, CD83, CDH10, CDH12, CDH13, CDH18, CDH20, CDH4, CDH8, CDH9, CDHR3, CDK14, CECR2, CELF2, CELF4, CEMIP, CEMIP2, CENPE, CENPF, CENPP, CGNL1, CHD7, CHST11, CHSY3, CIT, CLMP, CLSTN2, CNR1, CNTLN, CNTN1, CNTN3, CNTN4, CNTN5, CNTN6, CNTNAP2, CNTNAP3, CNTNAP3B, CNTNAP4, CNTNAP5, COBL, COBLL1, COL12A1, COL18A1, COL1A1, COL1A2, COL20A1, COL24A1, COL25A1, COL4A1, COL4A2, COL6A3, COL9A1, COLEC12, CORO2B, CPE, CPNE4, CPNE8, CRACD, CREB5, CRYM, CSF1R, CSF2RA, CSGALNACT1, CSMD1, CSMD2, CSMD3, CTSB, CUX1, CUX2, CXXC4, DAAM2, DAB1, DCC, DCLK2, DCX, DGKB, DGKG, DHFR, DIAPH3, DISC1, DISP3, DLC1, DLG2, DLGAP2, DLX1, DNAH10, DNM3, DOCK1, DOCK10, DOCK2, DOCK4, DOCK8, DOCK9, DOK5, DOK6, DOP1B, DPF3, DPP10, DPP6, DPY19L1, DPYD, DSCAM, DSCAML1, DYNC1I1, EBF1, EEF1A1, EEF2, EEPD1, EFNA5, EGFR, ELAPOR1, ELFN1, ELMO1, ELMOD1, ELOVL5, EML6, ENTREP2, EPB41L4A, EPHA3, EPHA5, EPHA6, EPHB1, EPN2, EPS8, ERBB4, ESRRG, ETV1, EZH2, FABP7, FAM135B, FAM13A, FANCI, FBXL7, FGD3, FGF12, FGF14, FGFR1, FGFR2, FHIP1A, FKBP5, FLI1, FLRT2, FLT1, FMN1, FN1, FOXG1, FOXO1, FOXP1, FOXP2, FRAS1, FREM1, FRMD4B, FRY, FSTL4, FSTL5, FTH1, FYB1, FZD3, GABRB1, GABRG3, GAD1, GAD2, GALNT13, GALNT17, GALNTL6, GAP43, GARNL3, GAS7, GFAP, GHR, GLI2, GLI3, GLIS3, GLUL, GNAL, GNG7, GPC5, GPC6, GPR39, GRAMD1B, GRIA1, GRIA4, GRID2, GRIK1, GRIK2, GRIK3, GRIK4, GRIN3A, GRIP1, GRIP2, GRM1, GRM3, GRM7, GRM8, GSE1, GSG1L, GTSE1, H2AC6, HCRTR2, HIF1A, HIP1, HMGCS1, HS3ST2, HS3ST4, HS3ST5, HS6ST3, HSP90AB1, HTR7, HUNK, ID4, IGF1, IGFBP7, IGSF21, IL12RB2, IL1RAPL2, INA, INPP4B, INPP5D, IQCJ-SCHIP1, IQGAP2, ITIH5, ITPR1, ITPR2, KANK1, KAT2B, KAZN, KCNAB1, KCNC2, KCND2, KCND3, KCNH5, KCNH7, KCNH8, KCNIP1, KCNIP4, KCNJ3, KCNJ6, KCNK2, KCNMA1, KCNN3, KCNQ3, KCNQ5, KCTD16, KHDRBS2, KHDRBS3, KIAA1217, KIAA1671, KIF13A, KIF15, KIF18B, KIF26B, KIF4A, KIRREL3, KITLG, KLHL1, KLHL29, KLHL32, KLHL4, KLHL5, KNL1, LAMA2, LAMA4, LDB2, LDLRAD3, LDLRAD4, LEF1, LGMN, LHFPL2, LHFPL3, LHFPL6, LHX6, LIMCH1, LINGO1, LINGO2, LMO3, LMO4, LRFN2, LRFN5, LRIG1, LRMDA, LRP1B, LRP8, LRRC1, LRRC4C, LRRC8B, LRRTM4, LTBP1, LUZP2, LYN, LYPD6B, MACROD2, MAF, MAGI1, MAGI2, MAML2, MAN1A1, MAN1C1, MAP1B, MAP3K1, MARCHF1, MARCHF11, MARCHF3, MARCKS, MARCKSL1, MB21D2, MCC, MCTP1, MDGA1, MDGA2, MEF2C, MEGF11, MEIS2, MELK, MERTK, MIS18BP1, MKI67, MLIP, MLLT3, MMD2, MMP16, MMS22L, MN1, MOB3B, MPPED1, MSI2, MSRA, MT-ATP6, MT-CO1, MT-CO2, MT-CO3, MT-CYB, MT-ND1, MT-ND2, MT-ND3, MT-ND4, MT-ND4L, MT-ND5, MTSS1, MTUS2, MYO16, MYO1B, MYO1E, MYRIP, MYT1, NCALD, NCAM2, NCKAP5, NDST3, NEBL, NECAB1, NECTIN3, NEGR1, NELL1, NELL2, NETO1, NETO2, NEUROD2, NEUROD6, NFIA, NFIB, NGEF, NHS, NHSL1, NID1, NKAIN2, NKAIN3, NLGN1, NPAS1, NPAS2, NPAS3, NR2F2, NR3C2, NR4A2, NRG1, NRP1, NRXN3, NTF3, NTN1, NTNG1, NTNG2, NTRK3, NUAK1, NUSAP1, NWD2, NXN, NXPH1, NXPH2, OCA2, OLFM1, OLFM3, OPCML, OSBPL10, OXR1, PABPC1, PAG1, PALM2AKAP2, PALMD, PAM, PAPPA2, PARD3, PARD3B, PAWR, PBX3, PCDH11Y, PCDH15, PCDH7, PCDH9, PCLO, PCSK2, PCSK5, PCSK6, PDE1A, PDE4B, PDE4D, PDE4DIP, PDE7B, PDK4, PDZD2, PDZRN3, PDZRN4, PEAK1, PEX5L, PGAP1, PHLPP1, PID1, PIEZO2, PIP5K1B, PLCB1, PLCB4, PLCE1, PLCH1, PLD5, PLEKHA5, PLEKHA6, PLEKHG1, PLS3, PLXDC2, PLXNA2, PLXNA4, POU3F2, POU6F2, PPFIBP1, PPM1E, PPP2R2B, PPP2R2C, PRAG1, PRDM16, PREX2, PRICKLE2, PRKACB, PRKCA, PRKCB, PRKD1, PRKG1, PRLR, PROX1, PRR16, PRSS12, PTCHD4, PTMA, PTN, PTPN13, PTPN4, PTPRD, PTPRE, PTPRK, PTPRM, PTPRT, PTPRZ1, QKI, R3HDM1, RAB12, RAD51B, RAI14, RALYL, RAPGEF5, RARB, RASGEF1B, RASGRF2, RBFOX1, RBM47, RBMS3, RELN, RFX3, RFX4, RGMA, RGS12, RGS20, RGS6, RGS7, RHBDF2, RIMS2, RIPOR2, RIT2, RNF182, ROBO1, RORA, RORB, RPL10, RPL11, RPL13, RPL14, RPL15, RPL29, RPL32, RPL4, RPL6, RPS11, RPS15, RPS19, RPS2, RPS24, RPS4X, RPS6, RPS8, RTN4, RUNX1, RUNX1T1, RXFP1, RXRA, RYR1, RYR2, RYR3, SAMD3, SAMD4A, SAMD5, SAMSN1, SASH1, SAT1, SATB2, SCG2, SCN1A, SCN2A, SCN3A, SCN9A, SDK2, SEMA3A, SEMA3C, SEMA3E, SEMA5A, SEMA6D, SERPINI1, SEZ6L, SFMBT2, SGCD, SGCZ, SH3D19, SH3RF3, SHISA6, SHROOM3, SIDT1, SLA, SLAIN1, SLC1A2, SLC1A3, SLC22A23, SLC24A2, SLC24A3, SLC26A3, SLC35F3, SLC44A5, SLC4A4, SLC6A1, SLC7A11, SLC9A9, SLCO2B1, SLCO3A1, SLIT1, SLIT2, SLIT3, SMAP2, SMC4, SMOC1, SNED1, SNRPN, SNTG1, SNTG2, SOBP, SORBS2, SORCS1, SORCS2, SORCS3, SOX11, SOX4, SOX5, SOX6, SPARCL1, SPATA6, SPATS2L, SPHKAP, SPIRE1, SPOCK1, SPOCK3, SPON1, SPP1, SRGAP1, SRGN, SRRM4, SSBP2, SSBP3, SSTR2, ST18, ST6GAL1, ST6GALNAC3, ST6GALNAC5, ST8SIA5, STARD13, STEAP1B, STK32B, STMN1, STMN2, STXBP5, STXBP5L, STXBP6, SULF1, SULF2, SUSD4, SV2B, SVIL, SYBU, SYN2, SYN3, SYNDIG1, SYNE1, SYNE2, SYNPR, SYT6, TACC1, TAFA1, TAFA2, TAFA5, TBXAS1, TCERG1L, TCF7L1, TCF7L2, TDRD7, TENM1, TENM2, TENM3, TENM4, TFRC, TGFBR3, THRB, THSD7A, THSD7B, TIAM1, TIAM2, TIMP3, TLE4, TLK1, TMEM123, TMEM131L, TMEM132B, TMEM132C, TMEM132D, TMEM163, TMEM178A, TMOD1, TMSB10, TMSB4X, TMTC1, TMTC2, TNC, TNFRSF1B, TNR, TNS3, TOP2A, TOX, TOX2, TPT1, TPX2, TRERF1, TRHDE, TRPC6, TRPC7, TRPM3, TSHZ2, TSHZ3, TSPAN18, TTC28, TTLL7, TTYH2, TUBA1A, TUBA1B, TUBB, TUBB2A, TUBB2B, UACA, UNC13C, UNC5C, UNC5D, UST, UTRN, VAV3, VCAN, VCL, VWC2, VWC2L, WLS, WSCD1, WWTR1, XKR4, XYLT1, ZBTB16, ZBTB18, ZBTB20, ZCCHC24, ZEB1, ZFHX3, ZFHX4, ZFP36L1, ZFPM2, ZMIZ1, ZNF365, ZNF385B, ZNF385D, ZNF423, ZNF536, ZNF704, ZNF804A, ZNF804B, ZNRF3, ZSWIM6
Column: 41467_2022_34975_MOESM4_ESM.xlsx-Supplementary_Data_6-Unnamed_7
Caption: resolve cell type diversity during human prenatal gliogenesis, we generated a snRNA-seq dataset from **1**  Supplementary Data 1-11

Genes (716): ABCA2, ABCA9, ABCB1, ABCC1, ABCC4, ABLIM1, ABTB3, ACSBG1, ACTN2, ADAM23, ADAM28, ADAMTS17, ADAMTS9, ADAMTSL1, ADARB2, ADCY2, ADCY5, ADGB, ADGRF5, ADGRL2, ADGRV1, AFF2, AGBL1, AGBL4, AGPAT4, AHCYL1, AKAP12, AKAP13, AKNA, ALDH1L1, ALK, AMER2, ANGPTL4, ANK1, ANKRD18A, ANLN, ANO2, ANO3, ANO4, AOAH, APBB1IP, APOE, AQP4, ARHGAP15, ARHGAP24, ARHGAP29, ARHGEF4, ARMC3, ASIC2, ASPA, ATP10A, ATP1A2, ATP1B1, ATP2B1, ATP8A2, ATP8B4, B2M, BACE2, BANK1, BASP1, BCAN, BCAS1, BCL6, BMPR1B, BRINP3, BSG, BTG1, C10orf90, C3, C8orf34, CA10, CABLES1, CABP1, CACNA1B, CACNA1E, CACNA2D3, CACNB2, CACNB4, CADPS, CAMK2D, CAMK4, CAPS, CARMIL1, CBLN2, CCDC146, CCDC50, CCDC85A, CCK, CCND3, CCSER1, CD22, CD36, CD44, CD74, CD9, CD96, CDH11, CDH12, CDH13, CDH18, CDH19, CDH8, CDH9, CDK18, CELF2, CELF4, CEMIP, CEMIP2, CERCAM, CFAP157, CFAP299, CFAP43, CFAP44, CFAP46, CFAP47, CFAP52, CFAP54, CFAP70, CFAP73, CFH, CHL1, CHN1, CHRM2, CHRM3, CHST11, CLDN5, CLDND1, CLMN, CLSTN2, CLU, CMIP, CNBD1, CNKSR2, CNP, CNTN2, CNTN4, CNTN5, CNTNAP2, CNTNAP3B, CNTNAP4, CNTNAP5, COBLL1, COCH, COL11A1, COL19A1, COL4A2, COL5A3, COL6A6, COL8A1, COL9A1, COLEC12, CPE, CPNE4, CRACDL, CRB1, CREB5, CRYAB, CRYM, CSF1R, CSMD1, CTNNA2, CTNNA3, CTXND1, CXCL14, CYFIP1, DAAM2, DAB1, DACH1, DCC, DCDC1, DCLK1, DCLK2, DCN, DENND3, DGKB, DGKG, DGKH, DGKI, DHFR, DIRAS2, DKK3, DLGAP1, DLGAP2, DNAAF1, DNAH11, DNAH12, DNAH5, DNAH6, DNAH7, DNAH9, DOCK10, DOCK2, DOCK5, DOCK8, DPP10, DPP6, DPY19L1, DPYD, DSCAM, DTHD1, DTNA, DYNLT5, EBF1, EDIL3, EFNA5, EGFL7, ELAVL2, ELOVL7, EMCN, EML5, EML6, ENPP2, ENTREP1, EPAS1, EPB41, EPHA4, EPHA6, EPN2, EPS8, ERBB4, ERBIN, ERC2, ERMN, ETNPPL, ETV6, EYS, FA2H, FAM107A, FAM107B, FAM124A, FAM149A, FAT3, FBN2, FERMT1, FGF12, FGF13, FGF14, FKBP5, FLI1, FLT1, FOLH1, FOXN3, FOXP2, FRAS1, FRMD4A, FRMD4B, FRMPD2, FRMPD4, FRYL, FSTL4, FSTL5, FTH1, FYB1, GABBR2, GABRB2, GABRB3, GABRG2, GABRG3, GAD1, GAD2, GALNT17, GALNT18, GALNTL6, GFAP, GFRA1, GFRA2, GHR, GJA1, GLDN, GLIS3, GNA14, GNAL, GNAS, GNG2, GPC5, GPC6, GPCPD1, GPM6A, GPR149, GPR158, GRIA1, GRIA4, GRIK1, GRIK2, GRIN1, GRIN2A, GRIN3A, GRIP1, GRK5, GRM5, GRM8, GULP1, HCN1, HHIP, HIF3A, HLA-A, HLA-B, HLA-E, HPSE2, HS3ST4, HS6ST3, HTR2C, HTR4, HYDIN, IGFBP7, IKZF1, IL1RAPL2, INPP4B, INPP5D, IQCJ-SCHIP1, IQCM, IQGAP2, IQSEC3, IRAG1, ITGA2, ITGA8, ITIH5, ITPKB, ITPR2, JAKMIP1, KALRN, KAZN, KCNB2, KCNC2, KCND2, KCNH5, KCNH7, KCNH8, KCNIP4, KCNJ3, KCNMB4, KCNN3, KCNQ5, KCNT2, KCTD16, KHDRBS2, KHDRBS3, KIAA1217, KIAA2012, KLHL29, KLHL32, LAMA2, LAMP2, LDB2, LDB3, LEF1, LHFPL3, LHFPL6, LHX6, LINGO2, LMNTD1, LPAR1, LRFN5, LRIG1, LRMDA, LRP1B, LRP2, LRRC4C, LRRC63, LRRC9, LRRIQ1, LRRTM4, LUZP2, LYN, MACROD2, MAG, MAL, MALRD1, MAN2A1, MAP7, MBP, MCC, MCTP1, MDGA2, MECOM, MEF2A, MEF2C, MEGF11, MGAT4C, MME, MMP16, MOBP, MOG, MOK, MSI2, MT-ATP6, MT-CO1, MT-CO2, MT-CO3, MT-CYB, MT-ND1, MTUS1, MTUS2, MYLK3, MYO16, MYO1E, MYO1F, MYO3B, MYRF, MYRIP, MYT1, MYT1L, NALF1, NBEA, NCALD, NCAM2, NDST3, NEDD9, NEGR1, NEK5, NELL1, NELL2, NETO1, NFASC, NFIB, NGEF, NHS, NID1, NKAIN3, NKX6-2, NOS1, NOVA1, NPY, NRCAM, NRG1, NRG3, NRGN, NRXN1, NTNG1, NXPH1, OLFM3, OLR1, OPALIN, OPCML, OPHN1, OXR1, P2RY12, PALD1, PALM2AKAP2, PAM, PAMR1, PARD3, PARP8, PBX3, PCDH11Y, PCDH15, PCDH8, PCLO, PCP4, PCSK1N, PCSK2, PCSK5, PCSK6, PDE10A, PDE1B, PDE1C, PDE3B, PDE4B, PDE8A, PDGFD, PDGFRB, PDZD2, PDZRN3, PDZRN4, PECAM1, PENK, PEX5L, PHACTR1, PHLDB1, PHYHIP, PID1, PIEZO2, PIP4K2A, PITPNC1, PLAAT3, PLCB1, PLCB4, PLCH1, PLCL1, PLCXD3, PLD5, PLEKHA5, PLEKHG1, PLEKHH1, PLLP, PLP1, PLXDC2, PLXNA2, PMEPA1, PODXL, POLR2F, POU6F2, PPM1E, PPP2R2B, PRDM16, PRELID2, PREX2, PRKCA, PRKCB, PRKG1, PRR16, PRR18, PRR5L, PRUNE2, PTCHD4, PTPN5, PTPRC, PTPRD, PTPRG, PTPRN2, PTPRO, PTPRT, PTPRZ1, PXK, QDPR, QKI, R3HDM1, RAB3B, RAB3C, RALYL, RANBP17, RANBP3L, RAP1GAP, RARB, RASGEF1B, RASGRF1, RASGRF2, RBFOX1, RBM47, RBMS3, RBPMS, RELN, RFX4, RGS12, RGS20, RGS6, RGS7, RHBDF2, RHOU, RIC8B, RIMS1, RIMS2, RIPOR2, RNASE1, RNF19A, RNF220, ROBO1, ROBO2, RORB, RPL13, RUNX1, RYR2, RYR3, SAMD4A, SAMSN1, SAT1, SCN7A, SDK1, SEMA3A, SEMA3B, SEMA3E, SEMA4D, SEMA5A, SEMA5B, SEMA6D, SEZ6L, SFMBT2, SFXN5, SGCZ, SGMS2, SH3GL2, SH3GL3, SH3TC2, SHTN1, SIK3, SLA, SLC11A1, SLC14A1, SLC1A2, SLC1A3, SLC24A3, SLC25A13, SLC2A13, SLC2A3, SLC35F1, SLC35F3, SLC39A11, SLC44A1, SLC44A5, SLC4A10, SLC4A4, SLC5A11, SLC5A7, SLC9A7, SLCO2B1, SLIT1, SLIT2, SLIT3, SMAP2, SMCHD1, SMOC1, SNTG1, SNTG2, SORBS1, SORBS2, SORCS1, SORCS2, SORL1, SOX11, SOX4, SOX5, SOX6, SPAG17, SPARCL1, SPATA17, SPEF2, SPON1, SRCIN1, SRGAP2, SRGAP2B, SRRM3, SRRM4, SST, ST18, ST6GAL1, ST6GALNAC5, STK10, STK32A, STK33, STMN2, STON2, STRIP2, STXBP5L, SULF2, SUN2, SV2C, SVEP1, SYK, SYN2, SYN3, SYNDIG1, SYNE2, SYNJ2, SYNPR, SYT1, TAC1, TAC3, TACC1, TACR1, TAFA1, TAFA2, TBXAS1, TENM1, TENM2, TENM3, TF, THRB, THSD4, THSD7A, THSD7B, TIMP3, TLL1, TLR2, TMEFF2, TMEM131L, TMEM132C, TMEM132D, TMEM144, TMEM165, TMEM232, TMEM63A, TMSB10, TMTC1, TMTC2, TNK2, TNR, TNS3, TOX, TPD52L1, TRHDE, TRPC3, TRPM3, TSHZ2, TTC6, TTLL7, TUBA1A, TUBA1B, TUBB, UBASH3B, ULK4, UNC5D, USH2A, USP53, UTRN, VAV3, VCAN, VSTM2A, VWA3A, VWC2, VWC2L, VWF, WDR49, XKR4, XYLT1, ZBBX, ZDHHC20, ZDHHC21, ZEB1, ZEB2, ZMAT4, ZNF385B, ZNF385D, ZNF536, ZNF804A, ZNF804B, ZNRF3
Column: 41467_2022_34975_MOESM4_ESM.xlsx-Supplementary_Data_6-Unnamed_11
Caption: resolve cell type diversity during human prenatal gliogenesis, we generated a snRNA-seq dataset from **1**  Supplementary Data 1-11

Genes (694): ABCC4, ABTB2, ABTB3, ADAM23, ADAM28, ADAM33, ADAMTS17, ADAMTS6, ADAMTSL1, ADAMTSL3, ADARB2, ADCY1, ADCY2, ADCY8, ADGRL2, ADGRV1, ADRA1A, AFF2, AFF3, AGBL1, AGBL4, AGPAT4, AHCYL1, AHCYL2, AK5, ALDH1A1, ALDH1L1, ALK, AMER2, ANK1, ANLN, ANO3, AOAH, APBB1IP, APCDD1, APLP2, APOE, AQP4, ARHGAP15, ARHGAP24, ARHGEF28, ARL4C, ARPP19, ASIC2, ASPA, ASTN2, ATP10A, ATP1A1, ATP1A2, ATP1B1, ATP2B1, ATP8A2, ATP8B4, ATRNL1, BANK1, BCAN, BCAS1, BCL11B, BMP2K, BMPER, BMPR1B, BRINP3, BSG, C10orf90, C3, C8orf34, CA10, CA8, CABLES1, CABP1, CACNA1C, CACNA2D3, CACNG3, CADPS, CADPS2, CALB2, CALM1, CALM3, CALN1, CALY, CAMK1D, CAMK2A, CBLN2, CCBE1, CCDC3, CCDC85A, CCK, CCSER1, CD22, CD36, CD74, CDH12, CDH13, CDH18, CDH6, CDH8, CDH9, CDK18, CELF4, CEP126, CERCAM, CFAP299, CHGA, CHN1, CHODL, CHRM2, CHRM3, CHRNA7, CHST11, CHST9, CLDND1, CLMN, CLSTN1, CLSTN2, CLU, CNBD1, CNDP1, CNP, CNR1, CNTN2, CNTN3, CNTN4, CNTN5, CNTN6, CNTNAP2, CNTNAP3, CNTNAP3B, CNTNAP4, CNTNAP5, COBLL1, COL11A1, COL12A1, COL19A1, COL21A1, COL25A1, COL4A5, COL5A2, COL9A1, CPLX1, CPNE4, CRACD, CRACDL, CRB1, CREB5, CREG2, CRYAB, CRYM, CSF1R, CSF2RA, CSMD1, CTNNA2, CTNNA3, CUX1, CUX2, CXCL14, CYFIP1, DAAM2, DAB1, DACH1, DACH2, DAPK1, DCC, DENND3, DGKB, DGKG, DIP2B, DIRAS2, DKK3, DLC1, DLGAP1, DLGAP2, DNAH6, DNAH7, DNER, DOCK10, DOCK2, DOCK4, DOCK5, DOCK8, DPP10, DPP6, DPY19L1, DPYD, DPYSL5, DSCAM, DTNA, EDIL3, EFNA5, EGFR, ELAVL2, ELAVL4, ELMO1, EMCN, EML6, ENC1, ENO2, ENPP2, ENTREP2, EPHA3, EPHA5, EPHA6, EPHB1, EPN2, ERBB4, ERBIN, ERC2, ERMN, ETNPPL, ETV6, EYA4, EYS, F3, FA2H, FAIM2, FAM107B, FAT3, FBN2, FBXL7, FERMT1, FGF12, FGF13, FGF14, FMN1, FOLH1, FOXN3, FOXP2, FRAS1, FRMD4A, FRMD4B, FRMPD4, FRYL, FSHR, FSTL4, FSTL5, FTH1, FYB1, FYN, GABRA1, GABRG1, GABRG3, GAD1, GAD2, GALNT13, GALNT14, GALNT17, GALNTL6, GAP43, GAPDH, GFAP, GHR, GJA1, GLIS3, GNA14, GNAL, GNAS, GPC5, GPC6, GPM6A, GPR149, GPR17, GPR37, GRIA1, GRIA4, GRID2, GRIK1, GRIK2, GRIK3, GRIN2A, GRIN3A, GRIP1, GRM1, GRM7, GRM8, GUCY1A2, GULP1, HECW1, HHAT, HHIP, HIF3A, HPSE2, HS3ST2, HS3ST4, HS3ST5, HS6ST3, HSP90AA1, HSP90AB1, HTR2C, IL1RAPL2, INPP4B, INPP5D, IQCJ-SCHIP1, ITGA2, ITGA8, ITM2C, ITPKB, ITPR1, ITPR2, KALRN, KAT2B, KAZN, KCNAB1, KCNB2, KCNC2, KCND2, KCND3, KCNH5, KCNH7, KCNH8, KCNIP1, KCNIP2, KCNIP4, KCNJ6, KCNQ5, KCNT2, KCTD16, KHDRBS2, KHDRBS3, KIAA1217, KIF26B, KIT, KLHL1, L3MBTL4, LAMA2, LAMA3, LAMP2, LDB2, LDB3, LDLRAD4, LHFPL3, LHX6, LINGO2, LMO4, LPAR1, LRFN5, LRMDA, LRP1B, LRP2, LRRC4C, LRRK1, LRRTM4, LUZP2, LYN, MACF1, MACROD2, MAG, MAL, MALRD1, MAMDC2, MAML2, MAML3, MAN2A1, MAP1B, MAP7, MBP, MCTP1, MCTP2, MDGA2, MEF2A, MEGF11, MGAT4C, MLIP, MMP16, MOBP, MOG, MPPED2, MSI2, MTUS1, MTUS2, MVB12B, MYLK, MYO16, MYO1E, MYO3B, MYO5B, MYRIP, MYT1, NCKAP5, NDST3, NECTIN3, NEFL, NEFM, NEGR1, NELL1, NELL2, NETO1, NFASC, NHS, NHSL1, NKAIN3, NPSR1, NPY1R, NR2F2, NR4A2, NREP, NRG1, NRGN, NRIP3, NRXN3, NTNG1, NTNG2, NWD2, NXPH1, NXPH2, NYAP2, OLFM3, OPALIN, OPHN1, OTOGL, P2RX7, P2RY12, PALD1, PALLD, PALM2AKAP2, PAM, PARD3, PARD3B, PARM1, PCBP3, PCDH10, PCDH11X, PCDH11Y, PCDH15, PCDH7, PCLO, PCP4, PCSK1N, PCSK5, PCSK6, PDE10A, PDE1C, PDE3A, PDE4B, PDE8A, PDGFD, PDZD2, PDZRN4, PHACTR1, PHLDB1, PHLDB2, PHLPP1, PID1, PIEZO2, PIP4K2A, PITPNC1, PKM, PKP2, PKP4, PLAAT3, PLCE1, PLCH1, PLCL1, PLCXD3, PLD5, PLEKHA5, PLEKHH1, PLP1, PLPP4, PLXDC2, PLXNA4, POLR2F, POSTN, POU6F2, PPFIA2, PPP2R2B, PRDM16, PRELID2, PREX2, PRICKLE1, PRKAG2, PRKG1, PRNP, PROX1, PRR16, PRR5L, PRUNE2, PSAP, PTCHD4, PTH2R, PTK2B, PTPRC, PTPRD, PTPRM, PTPRO, PTPRR, PTPRT, PTPRZ1, PXK, QDPR, QKI, R3HDM1, RAB31, RAB3C, RALYL, RANBP17, RANBP3L, RAPGEF1, RARB, RASGEF1C, RASGRF2, RBFOX1, RBFOX3, RCSD1, RELN, RERG, RFX4, RGS12, RGS20, RGS4, RGS6, RGS7, RHBDF2, RIT2, RNF220, ROBO1, ROBO2, RORA, RORB, RPH3A, RTN1, RTN3, RUNX1, RUNX1T1, RUNX2, RXFP1, RYR2, RYR3, SAMD3, SAMD4A, SAMD5, SARAF, SAT1, SATB2, SCD, SCG2, SDK1, SDK2, SEMA3A, SEMA3E, SEMA4D, SEMA5A, SEMA5B, SEMA6D, SERINC1, SFMBT2, SGCZ, SH3GL2, SH3RF3, SHISA6, SHTN1, SIK3, SIRT2, SLC14A1, SLC16A10, SLC1A2, SLC1A3, SLC22A10, SLC22A17, SLC24A3, SLC25A13, SLC25A18, SLC26A4, SLC27A6, SLC35F1, SLC35F3, SLC35F4, SLC39A11, SLC44A1, SLC44A5, SLC4A4, SLC5A11, SLC6A1, SLC7A11, SLC8A1, SLCO2B1, SLIT1, SLIT2, SLIT3, SMOC1, SNAP25, SNRPN, SNTG1, SORBS1, SORBS2, SORCS2, SOX4, SOX6, SPARCL1, SPHKAP, SPOCK3, SRGAP2, SRGAP2B, SST, ST18, ST6GAL1, ST6GALNAC3, ST6GALNAC5, STK32A, STMN2, STPG2, STXBP1, STXBP5L, STXBP6, SUGCT, SULF1, SV2B, SV2C, SVEP1, SVIL, SYK, SYN3, SYNDIG1, SYNJ2, SYNPO2, SYNPR, SYT1, SYT7, TAC1, TAC3, TAFA1, TAFA2, TAFA4, TBC1D19, TBXAS1, TCF7L2, TENM1, TENM3, TENM4, TESPA1, TF, THEMIS, THSD7A, THSD7B, THY1, TLE4, TLL1, TLR2, TM7SF3, TMEM108, TMEM132C, TMEM132D, TMEM144, TMEM163, TMEM165, TMEM59L, TMEM63A, TMEM98, TMSB10, TMTC1, TMTC2, TNIK, TNNT2, TNR, TNS3, TOX, TOX2, TOX3, TPD52L1, TRHDE, TRIO, TRMT9B, TRPC4, TRPM3, TRPS1, TSHZ2, TSHZ3, TSPAN7, TTC6, TTLL7, TTN, TUBA1B, TUBB2A, UNC13C, UNC5D, USH2A, VCAN, VIP, VPS13D, VSNL1, VWC2, VWC2L, WLS, XKR4, XYLT1, YWHAG, ZDHHC20, ZFPM2, ZMAT4, ZNF385B, ZNF385D, ZNF462, ZNF804A, ZNF804B, ZNF98, ZNRF3
Column: 41467_2022_34975_MOESM4_ESM.xlsx-Supplementary_Data_6-Unnamed_15
Caption: resolve cell type diversity during human prenatal gliogenesis, we generated a snRNA-seq dataset from **1**  Supplementary Data 1-11

Paper: PMC9744747 (part 3 of 6)
